Paper: PMC12334912
Gene lists read by software from the paper's tables and supplementary files (Rummagene). Names were converted to human gene symbols, whatever the organism studied; row order is not kept.

Column: IJC-157-1277-s003.xlsx-Table_S2-gene_symbol
Genes (506): ABR, ACSL6, ACTB, ACTL6A, ACVR2A, ADCY1, ADD1, AEBP2, AKT3, ALCAM, ALDH1A1, ANO6, APBB1, APC, APP, ARID1A, ARL2BP, ARL6, ARNT2, ASCL1, ASF1A, ATF2, ATF3, ATP1A1, ATP1B1, ATP1B3, ATRN, AXIN2, BACE1, BACH1, BAG1, BCAR1, BCL2L1, BCL6, BEX1, BIN1, BIRC5, BMP4, BMP7, BMPR1A, BMPR2, BRD4, BRINP1, BRINP2, BRINP3, BTG1, CACNA1A, CACYBP, CADM1, CADM3, CALCRL, CAPN10, CAPN2, CASK, CAV1, CCR5, CDC42, CDH13, CDH2, CDH6, CDK2AP1, CDK5RAP2, CDKN1A, CDKN1C, CEBPB, CHD1, CHD2, CHD6, CHGA, CHRD, CITED2, CLDN11, CNP, CNTN1, COL1A1, COL1A2, COL4A1, CRTAP, CRTC1, CRY1, CSF1R, CSNK1D, CSPG4, CTBP2, CTNNA1, CTNNA2, CTNNB1, CTNND1, CTNND2, CUX2, CXCL12, DAB1, DAB2IP, DAG1, DAGLA, DBI, DCC, DCLK1, DCT, DDC, DDIT4, DIABLO, DKK3, DLG1, DLL1, DMAP1, DPYSL2, DSCAML1, DUSP10, DUSP6, E2F3, E2F6, EDNRA, EDNRB, EFNB2, EHMT1, EIF2AK3, EIF2B1, EIF2B3, ELAVL3, ELAVL4, EML1, ENPP1, ENPP2, EPC2, EPHB1, ERBB4, ERF, ETV1, ETV5, ETV6, EWSR1, EXOC4, EXT1, F11R, FA2H, FABP5, FABP7, FBXL3, FGF1, FGFR1, FGFR2, FIG4, FOXG1, FRS2, FRZB, FURIN, FYN, FZD1, FZD3, GAB1, GAB2, GAD1, GAL3ST1, GALC, GAP43, GAS6, GATAD2B, GFPT1, GFRA1, GFRA2, GJB1, GJB6, GLRB, GLUL, GNAO1, GOLGA7, GPD1L, GPR17, GPR37L1, GRB2, GRIA1, GRIA2, GRID2, GRIK1, GRIK4, GSX1, HAPLN1, HCN2, HDAC10, HDAC2, HDAC5, HES1, HES5, HEXA, HEXB, HEY1, HHIP, HIF1A, HIPK2, HMG20A, HPS4, HSF2, HTT, ID2, ID3, ID4, IFRD1, INHBB, INPP5D, INPPL1, IPO9, IRF2, IRS1, IRS2, ITGB4, JAG1, JAM3, JMJD1C, JUN, KCNA1, KCND3, KCNJ10, KCNK2, KDM1A, KDM5B, KDM6B, KIF26A, KIT, KLF4, KLF7, KLF9, KMT2E, KREMEN1, LAMC1, LARP7, LDB3, LDLRAD4, LIMD1, LINGO1, LMBR1, LMNB1, LMO4, LRP5, LRP6, MAF, MAFB, MAFK, MAG, MAGED1, MAGI2, MAL, MAP2K5, MAP3K1, MAP3K7, MAPK3, MAPK8, MAPK9, MAPT, MARCKS, MBD2, MBP, MDM2, MED30, MEF2A, MEIS2, MERTK, MIA, MITF, MMP16, MOBP, MOG, MORC3, MORF4L2, MPDZ, MTF2, MTMR2, MTOR, MYC, MYCN, MYRF, MYT1, NAB1, NCAM1, NCOA2, NCOA3, NCOR2, NCS1, NDE1, NDN, NDUFS4, NF1, NFASC, NFATC1, NFATC2, NFIA, NFIB, NFIX, NFKB1, NFKBIZ, NKD1, NKX2-2, NKX6-2, NLGN1, NOTCH1, NPAS1, NPY, NR2F1, NR3C1, NR4A1, NRP2, NRXN1, NRXN2, NTN1, NTRK2, NTRK3, NUPR1, ODC1, OLIG1, OLIG2, OPA1, OPALIN, OPHN1, P2RY12, PADI2, PAFAH1B1, PAK1, PARD3, PARK7, PARP1, PAXIP1, PBX1, PCSK6, PDGFA, PDGFRA, PDPK1, PDPN, PEX19, PFN2, PHB1, PIAS1, PICK1, PIK3C3, PIK3CA, PIK3R1, PKN1, PLCB1, PLCG1, PLEKHA1, PLP1, PLXNB3, PMEPA1, PMP22, POU3F1, POU3F2, POU6F1, PPID, PPP3CA, PPT1, PRICKLE1, PRKCA, PRKCB, PRKCE, PRKCZ, PRKD1, PRKG2, PRMT6, PRR5L, PRRX1, PSEN2, PTCH1, PTEN, PTK2, PTPRJ, PTPRK, PTPRZ1, PURB, QKI, RAB5A, RAC1, RANBP2, RAPGEF2, RASA1, RBBP5, RBBP7, RBFOX2, RBL2, RBM14, RBPJ, RCBTB1, RDH10, RERE, RLBP1, RNF111, RNF7, ROBO1, RPTOR, RTN1, RTN4, S100B, S1PR1, SALL1, SALL3, SATB1, SCHIP1, SCMH1, SEC24B, SEMA3D, SEMA4D, SEMA5A, SEMA5B, SERINC5, SERPINE2, SF1, SGK1, SH3GLB1, SHROOM2, SIK3, SIRT3, SLC12A2, SLC1A3, SLC25A33, SLC6A1, SLC6A9, SMAD1, SMAD2, SMAD3, SMAD5, SMAD7, SMARCA2, SMARCA5, SMURF1, SMYD2, SNCA, SNTA1, SOCS3, SOX10, SOX11, SOX13, SOX2, SOX4, SOX5, SOX6, SOX8, SOX9, SPECC1L, SPIN1, SPOP, SPRED1, SPRED2, SPRY1, SPRY2, SPRY4, SRC, SREBF1, SREBF2, SRF, SRGAP2B, STRAP, SULF1, SULF2, SURF6, SWAP70, SYT4, TBL1XR1, TCF12, TCF3, TCF4, TCF7L1, TCF7L2, TDRD3, TFEB, TGFA, THRA, THRSP, TJP1, TLE1, TLE3, TLE4, TMEM100, TNFRSF19, TNKS, TNR, TNRC18, TOX, TOX3, TRA2B, TRIM25, TRIP12, TSG101, TSPAN2, TUBB3, TYR, TYRP1, UCHL1, UGT8, UNC5C, VAV2, VCAN, VDAC2, VIM, VLDLR, VPS54, WAC, WDR1, WNT3, WNT7A, WNT7B, XPO1, XRCC4, XRCC5, ZBTB18, ZEB1, ZFPM1, ZFPM2, ZNF521

Column: IJC-157-1277-s003.xlsx-Table_S3-gene1
Genes (29): ACTB, AKT3, APC, APP, ARID1A, ATF2, BACE1, BACH1, BCL6, CDH13, CDH2, CDH6, CDKN1C, CEBPB, CSF1R, CTNNA1, CTNNB1, CTNND1, CXCL12, DAG1, EXT1, FZD1, FZD3, GALC, GLUL, HES1, HHIP, HIF1A, HIPK2

Column: IJC-157-1277-s003.xlsx-Table_S3-gene2
Genes (42): INPP5D, IRF2, ITGB4, JUN, KDM1A, KIT, KLF9, MAFB, MARCKS, MDM2, MEF2A, MITF, MMP16, MORC3, MYC, NFASC, NFKB1, NOTCH1, NR3C1, PARK7, PARP1, PEX19, PIK3CA, PIK3R1, PRKCE, PTEN, PTPRJ, QKI, RAC1, RAPGEF2, RASA1, RBPJ, RNF111, RPTOR, S1PR1, SEC24B, SMAD1, SMAD2, SMAD3, SMAD5, SOCS3, SOX10

Column: IJC-157-1277-s003.xlsx-Table_S3-gene3
Genes (21): SOX10, SOX6, SPIN1, SPRED1, SPRED2, SPRY1, SPRY4, SRC, TBL1XR1, TCF12, TCF4, TJP1, TLE3, TLE4, TYRP1, UGT8, VAV2, VDAC2, XPO1, XRCC5, ZBTB18
